Paper: PMC10249757
Source: Rummagene, which extracts columns of genes from supplementary tables. Genes are given as human symbols even where the study used another organism, and not in the table's order.

Column: v319.xml-Table_1-Target_gene
Genes (19): FMR1, TMEM106B, NEGR1, APP, FUS, APOE, CHD8, TARDBP, PRNP, RRAGA, MECP2, BACE1, TRPC6, BDNF, PTBP1, SNCA, C9orf72, HTT, PCSK9
